Gene lists read by software from the paper's tables and supplementary files (Rummagene). Names were converted to human gene symbols, whatever the organism studied; row order is not kept.

Genes (669): A2M, ABHD5, ABL2, ABLIM1, ACKR3, ACSL4, ACTR3, ADAMTS1, ADAMTS15, ADD3, ADIRF, ADM, ADRM1, AFF4, AHSA1, AKAP12, AKIRIN1, AKR1C1, ALDH1A3, AMD1, ANGPT1, ANGPTL4, AOC3, ARC, ARFGAP3, ARHGAP10, ARHGDIA, ARL4D, ARL6IP1, ARPC5L, ASPN, ATF3, ATF4, ATG101, ATP13A3, ATP1A1, ATP1B3, ATP2A2, B4GALT1, BAG1, BAG3, BAIAP2, BAZ1A, BCCIP, BDKRB1, BIN1, BLOC1S6, BMERB1, BMP5, BRD2, BRIX1, BTG3, BZW1, BZW2, C16orf89, C1QBP, C1QTNF3, C1QTNF7, C1orf21, C3, CACYBP, CAPN2, CAPZA2, CBLB, CCDC47, CCDC80, CCN5, CCND2, CCNL1, CCT2, CCT3, CCT4, CCT5, CCT6A, CCT8, CD248, CD34, CD4, CD44, CD47, CD55, CD82, CDC42EP2, CDC42SE1, CDH11, CDKN1A, CEBPB, CEBPZ, CEP126, CES1, CFI, CH25H, CHD1, CHMP1B, CHMP4B, CHN1, CHORDC1, CHRDL1, CLCF1, CLINT1, CLIP1, CLTB, COA4, COL12A1, COL15A1, COL8A1, COMP, COPS2, COQ10B, COTL1, CPXM1, CPZ, CRABP2, CREB5, CREM, CRIP1, CRISPLD2, CSGALNACT1, CSNK1A1, CSNK1D, CSRNP1, CTNNA1, CTNNAL1, CTNNB1, CTSH, CTSL, CXCL2, CYCS, CYP1B1, CYP26B1, CYP7B1, DAB2, DCAF13, DCLK1, DDX18, DDX21, DDX27, DDX3X, DDX3Y, DDX5, DEPP1, DHX15, DHX36, DIMT1, DKK3, DNAJA1, DNAJA2, DNAJB1, DNAJB6, DNAJB9, DNAJC2, DNTTIP2, DOT1L, DUSP1, DUSP5, EBF2, EDNRA, EGFL6, EGFR, EGR3, EIF1AX, EIF1B, EIF2S1, EIF2S2, EIF3A, EIF3H, EIF3I, EIF3J, EIF3M, EIF4A1, EIF4A3, EIF4E, EIF4G1, EIF4H, EIF5A, EIF5B, ELF1, ELL2, ELOC, ELOVL5, EMD, EMILIN1, EMILIN2, EML4, ENC1, ENO1, ENPP2, ERRFI1, ERVK3-1, ESF1, ESYT2, ETF1, ETV1, F3, FAT1, FBL, FERMT2, FGFR1, FGFR4, FHL2, FKBP1A, FMO3, FOSB, FOSL1, FOSL2, FRMD4B, FST, FSTL3, FXYD5, FXYD6, G3BP1, GABARAPL1, GCLM, GDF10, GEM, GFPT2, GJA1, GLIPR1, GLIS3, GNAI1, GNB2, GNG11, GNG12, GNL2, GNL3, GNPNAT1, GPC3, GPNMB, GPRC5A, GRPEL1, GSN, GSPT1, GTF2A2, GTPBP4, H2AX, HAS1, HAS2, HDAC2, HIF1A, HIPK3, HMCN1, HMGA1, HMOX1, HNRNPA0, HNRNPA3, HNRNPAB, HNRNPC, HNRNPF, HNRNPH1, HNRNPH3, HNRNPM, HNRNPU, HOPX, HRH1, HSPA1A, HSPA1B, HSPA4, HSPA9, HSPB8, HSPE1, HSPH1, HTRA3, HYCC1, ICAM1, IER3, IFI16, IFI27, IFRD1, IGF1, IGF2, IGFBP4, IGFBP6, IL16, IL1R1, IL33, ILF2, IMPDH2, INMT, INSIG1, IPO7, IRF1, ISLR, ITGA1, ITGA5, ITGA8, ITGBL1, ITM2A, ITM2C, IVNS1ABP, JMJD1C, JUND, KCTD20, KDM6B, KIF5B, KLF3, KLF4, KLF9, KPNB1, LAMB1, LAMB2, LAMC1, LARP4, LBH, LIMCH1, LMO4, LONRF3, LOX, LRRC59, LRRC8C, LRRN4CL, LSM7, LSP1, LTBP1, LTBP2, LURAP1L, LXN, MAFF, MAGEF1, MAGOH, MAMDC2, MAOB, MAP1B, MAP1LC3B, MAP2K3, MAP3K8, MAP4K5, MAPK1IP1L, MAPRE1, MARCKSL1, MAT2A, MCUB, MDFI, MEDAG, MEOX2, METAP2, METRNL, MFAP5, MFGE8, MGAT1, MGST1, MIDN, MLF2, MLLT11, MORF4L2, MOXD1, MPZL1, MRPL3, MRPL32, MRPL36, MSX2, MT1A, MT1E, MT1M, MT2A, MTCH1, MTHFD2, MVP, MYADM, MYC, MYH10, MYLK, MYOF, NAA20, NAA50, NABP1, NAF1, NAMPT, NAPSA, NASP, NDNF, NDRG1, NECTIN2, NGF, NHERF2, NHP2, NIFK, NME1, NNMT, NOLC1, NOP16, NOP56, NOP58, NPM1, NPNT, NR2F1, NR2F2, NR4A1, NR4A2, NR4A3, NRIP1, NRP2, NT5E, NUDT4, NUFIP2, NXT1, OAF, OGN, OSMR, OSR1, PA2G4, PAMR1, PAPOLA, PCBP1, PCBP2, PDCD5, PDE5A, PDGFRL, PDK4, PDLIM4, PDLIM5, PDPN, PEA15, PEMT, PFDN2, PHF20, PHLDA1, PHLDB1, PIK3R1, PIM1, PIM3, PITPNB, PLA2G2A, PLAT, PLAU, PLAUR, PLBD1, PLEKHH2, PLIN2, PLPPR4, PLSCR1, PLXDC1, PLXDC2, PNN, PNO1, PNPLA8, PNRC1, PNRC2, POLR1C, POLR1D, POMP, POSTN, PPA1, PPP1R14A, PPP1R15A, PPP2CA, PPP2R2A, PRDM6, PRELID1, PRMT1, PROS1, PRPF40A, PRRC2C, PRRX1, PRSS23, PSMC6, PSMD11, PSMD7, PTBP1, PTGIR, PTGIS, PTP4A1, PTRH2, PTX3, PUF60, PUM3, QSOX1, RAB1A, RAB7A, RABGEF1, RAD23B, RANBP1, RANBP2, RAP1A, RAP1B, RBBP6, RBM25, RBM4, RBM8A, RBP1, RCN1, REL, RERG, REXO2, RGN, RGS2, RGS3, RHEB, RHOB, RND3, RNF149, RNPS1, ROBO2, RPF2, RPL22L1, RPL36A, RPL41, RPS4Y1, RSL1D1, RSL24D1, RSRP1, RUNX1, RUNX1T1, SAR1A, SBDS, SCARA5, SCGB3A2, SCN7A, SDC2, SELENOK, SELENOS, SEMA3B, SEMA3C, SERBP1, SERPINA1, SERPINA3, SERPINE1, SERTAD1, SET, SF1, SFPQ, SFRP1, SFRP2, SFTPA1, SFTPA2, SFTPB, SFTPC, SGCA, SGCE, SGK1, SH3BP5, SLBP, SLC16A1, SLC19A2, SLC20A1, SLC25A33, SLC2A3, SLC38A5, SLC3A2, SLC40A1, SLC43A3, SLC4A7, SLC7A5, SLC8A1, SLIRP, SMOC2, SMPDL3A, SMS, SNRPB, SNRPD1, SNRPE, SNRPF, SNRPG, SNU13, SNX9, SOCS3, SPAG9, SPART, SPINT2, SPON2, SPSB1, SPTSSA, SRGAP1, SRM, SRPX, SRRM2, SRSF1, SRSF2, SRSF3, SRSF7, STEAP2, STIP1, STK17A, STOM, STRAP, SULF1, SURF4, SYAP1, SYNCRIP, TAF1D, TAF7, TAGLN, TANC1, TBX2, TCF21, TCP1, TENT5A, TFAM, TFG, TFPI2, TGFBR2, TGFBR3, TGIF1, TGM2, THBS1, THBS2, TIMM17A, TIPARP, TKT, TLNRD1, TMED5, TMEM165, TMEM204, TMEM70, TNC, TNFAIP6, TNFRSF12A, TNFRSF19, TNFRSF1A, TOB1, TOMM20, TOMM5, TOP1, TPBG, TPM3, TRA2B, TRIB1, TRMT10C, TSC22D2, TSHZ2, TSPAN8, TSPYL2, TUBA1C, TUBB2A, TUBB2B, TUBB3, TUBB4B, TUBB6, TXNIP, TXNL1, TXNRD1, TYMP, UAP1, UBA2, UBAP1, UBE2A, UBE2D1, UBE2J1, UBE2N, UBE3A, UFM1, UGCG, UGDH, UGP2, USP2, UTP11, VASN, VAT1, VCL, VEGFA, VMP1, WDR1, WDR43, WT1, WTAP, WWTR1, XBP1, XRCC6, YBX3, YTHDF2, YWHAE, YWHAG, YY1, ZC3H15, ZFAND5, ZFP36L1, ZNF207, ZNF593, ZNF800, ZSWIM6
Column: Table3.XLSX-Fibroblast_IPF-Unnamed_0; Table3.XLSX-Fibroblast_IPF-geneID
Caption: Click here for additional data file

Genes (1190): A4GALT, ABCA13, ABCA5, ABHD2, ABI2, ABRACL, ACAP1, ACAT1, ACSL5, ACYP1, ADGB, ADGRE5, ADH1C, ADI1, ADIPOR1, ADIRF, AFDN, AGBL2, AGBL4, AGTRAP, AHR, AHSA1, AK1, AK7, AK8, AK9, AKAP14, AKAP9, AKNA, AKR1C1, AKR1C2, AKR7A2, ALDH2, ALDH3B1, ALKBH5, ALMS1, ALOX15, AMZ2, ANAPC4, ANAPC5, ANK3, ANKFN1, ANKMY1, ANKRD37, ANKRD42, ANKRD54, ANKRD65, ANKRD66, ANKUB1, ANTKMT, ANXA7, APOBEC4, APOO, APPL2, AQP5, ARFGEF3, ARHGAP18, ARHGAP39, ARHGDIB, ARID5B, ARL3, ARL6, ARMC2, ARMC3, ARMH1, ARPC5, ASPH, ASS1, ATF7IP2, ATP1B3, ATP2A2, ATP6AP1, ATP6V1D, ATP9A, ATXN2, ATXN7L3B, AVPI1, AZI2, AZIN1, B3GNT5, B9D1, B9D2, BAG6, BAIAP2L1, BAIAP3, BASP1, BBIP1, BBOF1, BBS4, BCAM, BCL2L1, BCLAF1, BCO2, BEX3, BHLHE40, BNIP3, BORCS7, BPIFB1, BPTF, BSCL2, BUD23, BUD31, C10orf95, C11orf16, C11orf97, C12orf75, C16orf89, C1orf141, C1orf87, C20orf96, C21orf58, C22orf15, C22orf23, C2orf81, C3, C5AR1, C5orf15, C6, C6orf118, C6orf132, C7orf57, C8orf34, C9orf72, CABCOCO1, CACYBP, CALM1, CALM3, CALML4, CAPG, CAPN13, CAPN8, CAPS, CAPS2, CAPSL, CARD16, CARS1, CAT, CATIP, CATSPERD, CATSPERE, CAV1, CAV2, CBX5, CBY1, CC2D2A, CCDC125, CCDC146, CCDC157, CCDC17, CCDC170, CCDC180, CCDC181, CCDC190, CCDC191, CCDC24, CCDC28A, CCDC30, CCDC33, CCDC34, CCDC39, CCDC40, CCDC60, CCDC66, CCDC69, CCDC74A, CCDC74B, CCDC78, CCDC80, CCDC88C, CCN2, CCNA1, CCNB1IP1, CCND1, CCNDBP1, CCNG1, CCP110, CCS, CCT2, CCT5, CCT7, CD151, CD164L2, CD24, CD38, CD4, CD44, CD46, CD59, CD82, CDC16, CDC42EP3, CDH1, CDHR3, CDHR4, CDS1, CEACAM6, CELF1, CELF2, CELSR1, CENPM, CEP126, CEP290, CEP41, CEP83, CEP97, CERKL, CERS4, CES1, CES4A, CETN2, CFAP100, CFAP107, CFAP119, CFAP126, CFAP141, CFAP144, CFAP157, CFAP161, CFAP184, CFAP20, CFAP206, CFAP210, CFAP221, CFAP251, CFAP263, CFAP276, CFAP298, CFAP299, CFAP300, CFAP36, CFAP410, CFAP43, CFAP44, CFAP45, CFAP46, CFAP47, CFAP52, CFAP53, CFAP54, CFAP57, CFAP58, CFAP61, CFAP65, CFAP69, CFAP70, CFAP73, CFAP74, CFAP77, CFAP90, CFAP91, CFAP95, CFAP96, CFDP1, CFI, CFLAR, CHCHD5, CHCHD6, CHIC2, CHMP5, CHST6, CHURC1, CIB1, CIBAR2, CIMAP1B, CIMAP3, CIMIP1, CIMIP2B, CIMIP5, CIMIP6, CIPC, CIRSR, CKAP4, CKB, CLCN3, CLDN3, CLIC6, CLIP1, CLMN, CLSTN1, CLTC, CLXN, CMIP, CMTM6, CMTM7, CNDP2, CNGA4, CNN2, CNOT1, CNOT12, CNTRL, COL21A1, COMTD1, COPRS, COQ4, CPLANE1, CRACDL, CRACR2B, CRIP1, CROCC, CRTAP, CRYM, CSPP1, CST6, CSTPP1, CTBP2, CTNNAL1, CTSC, CTSL, CTSS, CTXN1, CX3CL1, CXCL1, CXCL16, CXCL6, CYB561, CYB5D1, CYB5R1, CYP2F1, CYSTM1, CYTH2, DALRD3, DAW1, DCDC1, DCDC2B, DCXR, DDAH1, DDX3Y, DEGS2, DENND6B, DGKH, DHX30, DLEC1, DMD, DMKN, DNAAF1, DNAAF11, DNAAF2, DNAAF3, DNAAF4, DNAAF6, DNAAF8, DNAH1, DNAH10, DNAH11, DNAH12, DNAH2, DNAH3, DNAH5, DNAH6, DNAH7, DNAH9, DNAI1, DNAI2, DNAI3, DNAI4, DNAI7, DNAJA1, DNAJA4, DNAJB13, DNAJB6, DNAJC10, DNAJC4, DNAL1, DNAL4, DNALI1, DNER, DNPH1, DOC2A, DPCD, DPY30, DRAM2, DRC1, DRC10, DRC11, DRC12, DRC2, DRC3, DRC4, DRC7, DRC8, DRC9, DSP, DTHD1, DTX3, DUSP14, DUSP18, DUSP23, DYDC2, DYNC2H1, DYNC2I1, DYNC2I2, DYNC2LI1, DYNLL1, DYNLRB2, DYNLT2B, DYNLT4, DYNLT5, DZANK1, DZIP1L, DZIP3, EBNA1BP2, ECE1, ECI2, ECRG4, ECT2L, EFCAB10, EFCAB12, EFEMP1, EFHB, EFHC1, EFHC2, EIF2AK1, EIF3H, EIF4EBP3, ELK3, ELOF1, EMP1, ENAH, ENDOG, ENKD1, ENKUR, ENOSF1, ENPP4, ENPP5, EP400, EPAS1, EPB41L4B, EPPIN, EPS8, ERCC1, ERICH3, ERN2, ETHE1, ETNK1, EVI5, EXPH5, F11R, F3, FABP5, FABP6, FAIM, FAM120A, FAM13A, FAM161A, FAM174A, FAM216B, FAM227A, FAM229B, FAM3B, FAM3D, FAM47E, FAM81B, FANK1, FARP1, FBXO15, FBXO36, FBXW9, FDXR, FGF14, FGFR2, FHAD1, FHL2, FILIP1, FKBP11, FKBP6, FLACC1, FMO2, FOCAD, FOS, FOSB, FOXA1, FOXJ1, FOXN3, FRMPD2, FSD1L, FTO, FUT2, FUZ, FXYD1, FXYD5, FYB2, G3BP2, GABARAPL1, GALE, GALNS, GALNT3, GAPVD1, GAS2L2, GCC2, GCLC, GCLM, GDI1, GET1, GFPT1, GLT8D1, GLTP, GLYR1, GNA11, GNA14, GNG12, GOLM2, GON7, GPBP1, GPC1, GPR162, GPRC5A, GRIN3B, GRN, GSTA4, GTF2H5, H1-2, H2AZ2, HACD4, HAGH, HAGHL, HDGF, HECTD1, HES4, HIBADH, HIPK1, HIPK3, HMGB2, HMGB3, HNMT, HOATZ, HOMER2, HOPX, HSBP1, HSD11B1L, HSD17B10, HSPBP1, HSPH1, HYDIN, IARS2, ICA1L, ID1, IDH1, IDH2, IDS, IER3, IFI27, IFI6, IFITM1, IFITM2, IFRD2, IFT140, IFT172, IFT20, IFT22, IFT25, IFT27, IFT38, IFT43, IFT46, IFT52, IFT54, IFT56, IFT57, IFT74, IFT80, IFT81, IFT88, IFTAP, IGF1R, IGFBP3, IGFBP4, IGFBP5, IGFBP7, IK, IL1R1, IL20RA, IL33, IL5RA, INTS10, INTU, IQANK1, IQCE, IQCK, IQUB, IRF6, IRX3, ISCA1, ISCA2, ITGB8, JKAMP, JOSD2, JUP, KCNE1, KCNRG, KCTD12, KIAA0232, KIAA2012, KIF19, KIF21A, KIF27, KIF2A, KIF3A, KIF3B, KIF5B, KIF9, KIFAP3, KLHDC9, KLHL6, KLK10, KLK11, KNDC1, KPNA3, KRT15, KRT17, KRT19, KRT7, LAMC2, LAP3, LAPTM4B, LBH, LCA5, LCA5L, LDAF1, LDHA, LDLRAD1, LEKR1, LENG8, LEPROTL1, LGALS7, LGALS7B, LGALS9, LIAT1, LIMS1, LKAAEAR1, LRBA, LRIG1, LRP11, LRRC10B, LRRC23, LRRC34, LRRC4, LRRC43, LRRC46, LRRC49, LRRC61, LRRC71, LRRC73, LRRC74B, LRRC8A, LRRIQ1, LRTOMT, LRWD1, LSM4, LTA4H, LXN, LY6E, LYNX1, LYRM2, LZTFL1, MACF1, MAGT1, MALL, MAP1A, MAP1B, MAP1LC3A, MAP3K19, MAP6, MAP9, MAPK10, MAPK15, MAPRE3, MARCKS, MARCKSL1, MBTPS1, MDH1B, MDK, MDM2, MEAF6, MED25, MED30, MED31, MET, METRN, METTL27, MFSD6, MGMT, MGP, MICOS10, MID1IP1, MIPEP, MLF1, MMP24OS, MMP7, MNAT1, MNS1, MOB1A, MOK, MORF4L2, MORN1, MORN2, MORN3, MORN5, MPDZ, MPST, MPZL2, MRLN, MRNIP, MRPL40, MRPL42, MRPS18C, MRPS31, MS4A8, MSH3, MSI2, MSLN, MSMB, MT1X, MTSS2, MTX1, MUC12, MUC15, MUC5B, MYCBP, MYG1, MYH14, MYO1E, NAA20, NARS1, NBEA, NDFIP2, NDUFA7, NDUFB5, NDUFV3, NEDD4L, NEK1, NEK10, NEK11, NEK5, NELFE, NELL2, NGRN, NHLRC4, NICOL1, NINJ1, NIPSNAP2, NME5, NME7, NME9, NPDC1, NPHP1, NQO1, NR4A1, NSD3, NSMCE1, NSUN7, NT5DC1, NUDC, NUDT14, NUDT22, NUDT3, NUDT4, NUDT5, NUDT8, NWD1, OAT, OCEL1, ODAD1, ODAD2, ODAD3, ODAD4, ODF2, ODF2L, OMG, OSBPL3, OSBPL6, OSCP1, OTUB1, P4HA2, P4HTM, PACRG, PAIP2, PALMD, PAM, PAPOLA, PAPSS1, PBRM1, PCM1, PCNX4, PCSK1N, PCYT2, PDCD6, PDCD6IP, PDE4DIP, PDIA4, PDK4, PDLIM4, PDZK1IP1, PFDN6, PFN2, PGM2L1, PGRMC1, PHIP, PHLDA2, PHLDA3, PHTF1, PHYHD1, PIERCE1, PIERCE2, PIH1D2, PIN1, PIP, PITPNM1, PKIG, PLA2G10, PLAAT3, PLAC8, PLEKHB1, PLEKHS1, PLIN3, PLK2, PLS3, PLXNB1, PMM1, PNMA1, PNPLA2, POLD2, POLD4, POLR2I, PPA1, PPIL6, PPOX, PPP1CB, PPP1R10, PPP1R13L, PPP1R14C, PPP1R15A, PPP1R16A, PPP1R2, PPP1R42, PPP1R7, PPP2CB, PPP2R5C, PPP4R3B, PRDX5, PRKAR2A, PROM1, PROM2, PRR15, PRR29, PRR7, PRSS12, PRSS23, PRSS8, PRUNE2, PSENEN, PSIP1, PSMA5, PSMB5, PSMB9, PSMD10, PSMD4, PTBP3, PTMS, PTOV1, PTPRF, PTPRN2, PTPRT, PUM2, PXN, PYCR2, PZP, RAB11FIP1, RAB36, RABGAP1L, RABL2A, RABL2B, RAI14, RALGAPA2, RASD1, RB1CC1, RBKS, RBM23, RBM3, RCAN3, REC8, REEP3, RFX2, RFX3, RGCC, RGS22, RHOC, RHOV, RHPN1, RHPN2, RIBC1, RIBC2, RIIAD1, RIPOR2, RNASE1, RNF130, RNPEP, ROPN1L, RP1, RPA3, RPGR, RPGRIP1L, RRAD, RRAGA, RSPH1, RSPH14, RSPH3, RSPH4A, RSPH9, RUVBL1, RUVBL2, S100A14, S100A16, S100A2, S100A9, S100P, SAA1, SAFB, SAMHD1, SANBR, SARAF, SAXO2, SAXO4, SAXO6, SCAMP4, SCCPDH, SCGB1A1, SCGB2A1, SCGB3A1, SCNN1B, SDC1, SDHC, SEC14L1, SECISBP2L, SEMA3C, SERPINB6, SERPINF1, SESN1, SF3B2, SFN, SFTA2, SFTPA1, SFTPA2, SFTPB, SGK1, SGMS2, SHANK2, SHROOM3, SIGIRR, SINHCAF, SIX1, SLAIN2, SLC15A2, SLC1A5, SLC22A23, SLC22A4, SLC25A4, SLC27A2, SLC35A2, SLC35A3, SLC38A2, SLC44A2, SLC44A4, SLC4A4, SLC7A2, SLFN13, SMAD2, SMAGP, SMARCA2, SMIM14, SMIM19, SMIM31, SMIM5, SMPD2, SMYD2, SNTN, SOAT1, SORBS2, SORL1, SOX2, SPA17, SPACA9, SPAG1, SPAG16, SPAG17, SPAG6, SPAG7, SPAG8, SPART, SPATA17, SPATA18, SPATA33, SPATA4, SPATA6, SPATS2L, SPEF1, SPEF2, SPINT1, SPMIP6, SPPL2A, SPTAN1, SPTBN1, SPTSSA, SQLE, SRD5A2, SRI, SS18, SSB, SSBP3, SSBP4, ST3GAL6, ST6GAL1, ST6GALNAC2, STEAP3, STEAP4, STING1, STIP1, STK17B, STK33, STMND1, STOM, STOML3, STOX1, STRBP, STX2, STX7, STYXL1, SUDS3, SUGT1, SULT2B1, SUN1, SURF2, SUSD4, SYAP1, SYNE1, SYNGR2, SYT8, SYTL1, SYTL3, TACC2, TAX1BP3, TBC1D8, TBCB, TCEA3, TCIM, TCP1, TCTN1, TEAD1, TEKT1, TEKT2, TEKT4, TENT5C, TEX9, TGM2, TIMP1, TIPE1, TJP3, TM4SF1, TMC4, TMC6, TMED3, TMEM107, TMEM131, TMEM138, TMEM14B, TMEM154, TMEM190, TMEM205, TMEM212, TMEM231, TMEM232, TMEM254, TMEM45A, TMEM45B, TMEM50B, TMEM67, TMEM68, TMF1, TMT1A, TNFAIP2, TNFRSF19, TNFSF10, TNRC6B, TOGARAM1, TOGARAM2, TP53BP1, TP53I3, TP53INP1, TP73, TPD52, TPM4, TPPP3, TRAK1, TRIM2, TRIM44, TRIM56, TRIP13, TRIP6, TRNAU1AP, TSC22D3, TSG101, TSGA10, TSNAXIP1, TSPAN1, TSPAN12, TSPAN19, TSPAN6, TSPAN8, TTC16, TTC21A, TTC21B, TTC29, TTLL10, TTLL7, TTLL9, TUBA1A, TUBA1C, TUBA4B, TUBB, TUBB4B, TUBGCP2, TUSC2, TUSC3, TXNRD1, TYMP, UBA1, UBAC1, UBE2H, UBL3, UBXN10, UBXN11, UCP2, UFC1, UGDH, ULK4, UNC119B, UNC93B1, USP10, USP16, USP8, UTRN, VCF2, VCL, VDAC3, VEZF1, VMO1, VPS13C, VPS25, VPS35, VSIG2, VSTM2L, VWA3A, VWA3B, WBP1, WDR13, WDR19, WDR35, WDR38, WDR45B, WDR49, WDR54, WDR90, WDR93, WFS1, WLS, WNK1, WRAP53, XPNPEP3, XPO1, XRN2, YIPF6, YWHAH, ZBBX, ZC2HC1A, ZDHHC1, ZFAND6, ZG16B, ZKSCAN1, ZMAT2, ZMYND10, ZMYND12, ZNF106, ZNF273, ZNF440, ZNF474, ZNF487, ZNF664, ZNF688, ZNHIT2, ZNRD2, ZSCAN18
Column: Table3.XLSX-Epithelial_IPF-Unnamed_0; Table3.XLSX-Epithelial_IPF-geneID
Caption: Click here for additional data file

Genes (1143): ABCA13, ABCA5, ABCC6, ABHD2, ABI2, ABRACL, ACAP1, ACAT1, ACYP1, ADA2, ADAM28, ADGB, ADGRE5, ADH1C, ADI1, ADIRF, AFDN, AGBL2, AGBL4, AGR3, AGTRAP, AHI1, AHR, AHSA1, AK1, AK7, AK8, AK9, AKAP14, AKAP9, AKNA, AKR1C1, AKR7A2, ALDH1A3, ALDH3A1, ALDH3B1, ALDH6A1, ALKBH5, ALMS1, ALOX15, AMN, AMZ2, ANAPC4, ANAPC5, ANK3, ANKFN1, ANKMY1, ANKRD26, ANKRD37, ANKRD42, ANKRD45, ANKRD54, ANKRD65, ANKRD66, ANKUB1, ANKZF1, ANTKMT, ANXA3, APBB1, APOBEC4, APOO, APPL2, AQP5, ARHGAP18, ARHGAP29, ARHGDIB, ARL3, ARL6, ARMC2, ARMC3, ARMCX3, ARMH1, ASAP2, ASL, ASS1, ATF7IP2, ATP12A, ATP2A2, ATP5IF1, ATP6AP1, ATP6V1D, ATRAID, ATXN2, ATXN7L3B, AVPI1, AZIN1, B3GNT5, B9D1, B9D2, BAIAP2L1, BAIAP3, BASP1, BBIP1, BBOF1, BBS4, BCAM, BCAS3, BCL2L1, BCL3, BCO2, BEX3, BHLHE40, BLCAP, BNIP3, BORCS7, BPIFB1, BSCL2, BST2, BUD23, BUD31, C10orf67, C10orf95, C11orf16, C11orf97, C12orf75, C16orf46, C16orf89, C1orf141, C1orf87, C20orf96, C21orf58, C22orf15, C22orf23, C2orf81, C3, C5AR1, C5orf15, C6, C6orf118, C6orf132, C7orf57, C8orf34, C9orf72, CABCOCO1, CALCOCO1, CALML4, CAPG, CAPN8, CAPS, CAPS2, CAPSL, CARS1, CAT, CATIP, CATSPERD, CAV2, CAVIN2, CBY1, CC2D2A, CCDC125, CCDC138, CCDC146, CCDC157, CCDC17, CCDC170, CCDC180, CCDC181, CCDC190, CCDC191, CCDC24, CCDC28A, CCDC30, CCDC33, CCDC34, CCDC39, CCDC40, CCDC60, CCDC66, CCDC69, CCDC74A, CCDC74B, CCDC78, CCDC80, CCDC81, CCDC88C, CCN2, CCNA1, CCNDBP1, CCNG1, CCP110, CCT2, CCT5, CD151, CD164L2, CD24, CD38, CD4, CD59, CD82, CDC16, CDC42EP3, CDHR3, CDHR4, CDKN1A, CDS1, CEACAM6, CELF1, CELF2, CELSR1, CENPM, CEP126, CEP290, CEP41, CEP83, CERKL, CES1, CES4A, CETN2, CFAP100, CFAP107, CFAP119, CFAP126, CFAP141, CFAP144, CFAP157, CFAP161, CFAP184, CFAP20, CFAP206, CFAP210, CFAP221, CFAP251, CFAP263, CFAP276, CFAP298, CFAP299, CFAP300, CFAP36, CFAP410, CFAP43, CFAP44, CFAP45, CFAP46, CFAP47, CFAP52, CFAP53, CFAP54, CFAP57, CFAP58, CFAP61, CFAP65, CFAP69, CFAP70, CFAP73, CFAP74, CFAP77, CFAP90, CFAP91, CFAP95, CFAP96, CFDP1, CFLAR, CGN, CHCHD5, CHCHD6, CHIC2, CHMP5, CHPT1, CHURC1, CIAO2B, CIB1, CIBAR2, CIMAP1B, CIMAP3, CIMIP1, CIMIP2B, CIMIP6, CIRSR, CITED2, CKAP4, CKB, CLIC6, CLIP1, CLMN, CLSTN1, CLXN, CMIP, CMTM6, CNN2, CNOT1, CNOT12, CNPY3, CNTRL, COA3, COL21A1, COMMD10, COMTD1, COPRS, COPS8, COQ4, CPLANE1, CRACDL, CRACR2B, CRIP1, CROCC, CROCC2, CRTAP, CRYM, CSPP1, CST6, CSTPP1, CTNNAL1, CTNNBIP1, CTSC, CTSL, CTSS, CTXN1, CX3CL1, CXCL1, CXCL17, CXCL2, CYB561, CYB5D1, CYB5R1, CYP2F1, CYP2J2, CYSTM1, CYTH2, DALRD3, DAW1, DCDC1, DCDC2B, DCXR, DDAH1, DDX3Y, DEGS2, DENND6B, DGKH, DHRS7B, DHX40, DLEC1, DMD, DMKN, DNAAF1, DNAAF11, DNAAF2, DNAAF3, DNAAF4, DNAAF6, DNAAF8, DNAH1, DNAH10, DNAH11, DNAH12, DNAH2, DNAH3, DNAH5, DNAH6, DNAH7, DNAH9, DNAI1, DNAI2, DNAI3, DNAI4, DNAI7, DNAJA1, DNAJA4, DNAJB13, DNAJB6, DNAJC10, DNAJC17, DNAJC4, DNAL1, DNAL4, DNALI1, DNER, DNPH1, DOC2A, DPCD, DPP7, DPY30, DRAM2, DRC1, DRC10, DRC11, DRC12, DRC2, DRC3, DRC4, DRC7, DRC8, DRC9, DSP, DTHD1, DTX3, DTX4, DUSP14, DUSP18, DUSP23, DYDC2, DYNC1H1, DYNC2H1, DYNC2I1, DYNC2I2, DYNC2LI1, DYNLL1, DYNLRB2, DYNLT2B, DYNLT4, DYNLT5, DZANK1, DZIP1L, DZIP3, EBNA1BP2, ECE1, ECI2, ECRG4, ECT2L, EFCAB10, EFCAB12, EFCAB6, EFHB, EFHC1, EFHC2, EGR1, EIF3H, ELAPOR1, ELK3, ELOF1, ENAH, ENDOG, ENKD1, ENKUR, ENOSF1, ENPP4, ENPP5, EP400, EPAS1, EPPIN, ERICH3, ERLN, ERN2, ETNK1, F11R, F3, FABP5, FABP6, FAIM, FAM13A, FAM161A, FAM174A, FAM216B, FAM221A, FAM227A, FAM229B, FAM3B, FAM3D, FAM47E, FAM81B, FANK1, FBP1, FBXO15, FBXO36, FBXW9, FCGBP, FDXR, FGF14, FGFR2, FHAD1, FILIP1, FKBP6, FLACC1, FMO2, FOCAD, FOSB, FOXJ1, FOXN3, FOXP1, FRMPD2, FSD1L, FTO, FUT2, FUZ, FYB2, GABARAP, GABARAPL1, GALE, GALNS, GALNT6, GALNT7, GAPVD1, GAS2L2, GCC2, GCLC, GCLM, GDI1, GET1, GLB1L, GLRX, GLT8D1, GLTP, GLYR1, GNPTAB, GOLM2, GOLPH3L, GON7, GPR162, GPRC5A, GRIN3B, GRN, GTF2H5, GTF2I, H1-2, H2AC19, HACD4, HAGH, HAGHL, HCAR2, HDGF, HEBP1, HECTD1, HES4, HEY1, HHLA2, HIPK1, HIPK3, HLA-DPB1, HMGA1, HMGB2, HNMT, HOATZ, HOMER2, HOPX, HSBP1, HSD11B1L, HSPA1A, HSPA1B, HSPBP1, HSPD1, HSPH1, HYDIN, IARS2, ICA1L, ID1, IDH1, IDS, IER3, IFI16, IFI27, IFI6, IFITM1, IFRD2, IFT122, IFT140, IFT172, IFT20, IFT22, IFT25, IFT27, IFT38, IFT43, IFT46, IFT52, IFT54, IFT56, IFT57, IFT74, IFT80, IFT81, IFT88, IFTAP, IGF1R, IGF2BP2, IGFBP2, IGFBP5, IGFBP7, IK, IL1R1, IL20RA, IL5RA, INTS10, INTU, IQANK1, IQCB1, IQCE, IQCK, IQUB, ITGB8, ITPR3, JKAMP, JOSD2, KATNIP, KCNE1, KCNRG, KCTD12, KIAA0232, KIAA2012, KIF19, KIF21A, KIF27, KIF2A, KIF3A, KIF3B, KIF6, KIF9, KIFAP3, KLF9, KLHDC9, KLK10, KLK11, KNDC1, KPNA3, KRT4, KRT7, LAMC2, LCA5, LCA5L, LCN2, LDHA, LDLR, LDLRAD1, LEKR1, LENG8, LGALS9, LIAT1, LIMS1, LKAAEAR1, LLGL2, LMBRD1, LPP, LRBA, LRP11, LRRC10B, LRRC23, LRRC34, LRRC4, LRRC43, LRRC46, LRRC49, LRRC61, LRRC71, LRRC73, LRRC74B, LRRIQ1, LRTOMT, LRWD1, LTA4H, LTF, LXN, LYRM2, LYZ, LZTFL1, MACF1, MAFF, MAGT1, MALL, MAP1A, MAP1B, MAP1LC3A, MAP3K19, MAP6, MAP9, MAPK10, MAPK15, MAPRE3, MARCKSL1, MCAT, MDH1B, MDK, MDM2, MEAF6, MED25, MED30, MED31, MET, METRN, METTL27, MFSD6, MGLL, MGMT, MGP, MICOS10, MID1, MID1IP1, MIPEP, MKS1, MLF1, MLLT3, MNAT1, MNS1, MOK, MORF4L2, MORN1, MORN2, MORN3, MORN5, MPDZ, MPST, MRLN, MRNIP, MRPL40, MRPS31, MS4A8, MSH3, MSI2, MSMB, MTSS2, MUC15, MUC5B, MYB, MYCBP, MYCBPAP, MYG1, MYH14, MYO1E, NAA20, NARS1, NAT1, NBEA, NDFIP2, NDRG2, NDUFA7, NDUFV3, NEK1, NEK10, NEK11, NEK5, NELFE, NELL2, NFE2L2, NGRN, NHLRC4, NICOL1, NINJ1, NIPSNAP2, NME4, NME5, NME7, NME9, NPDC1, NPHP1, NQO1, NR4A1, NSD3, NSMCE1, NSUN7, NT5DC1, NUDC, NUDT14, NUDT4, NUDT8, NWD1, OAT, OCEL1, ODAD1, ODAD2, ODAD3, ODAD4, ODF2, OFD1, OMG, OSBPL3, OSBPL6, OSCP1, OXR1, P4HA2, P4HTM, PACRG, PAIP2, PALMD, PAM, PAPOLA, PAQR4, PCM1, PCNX4, PCSK1N, PCYT2, PDCD6IP, PDE4DIP, PDIA4, PDLIM4, PDZK1IP1, PFDN6, PFN2, PGM2L1, PHIP, PHLDA2, PHTF1, PHYHD1, PIERCE1, PIERCE2, PIH1D2, PIN1, PIP, PITPNM1, PKIB, PKIG, PLA2G10, PLAAT3, PLAC8, PLEKHB1, PLIN3, PLK2, PLP2, PLXNB1, PMAIP1, PMM1, PNMA1, POLD2, POLD4, PPIL6, PPOX, PPP1R14C, PPP1R15A, PPP1R16A, PPP1R36, PPP1R42, PPP1R7, PPP2CB, PPP4R1, PPP4R3B, PRKAR2A, PRP4K, PRR15, PRR29, PRR7, PRSS12, PRSS23, PSENEN, PSIP1, PSMD10, PSMD4, PTGFR, PTMS, PTOV1, PTPRF, PTPRN2, PTPRT, PXN, PYCR2, PZP, RAB36, RABGAP1L, RABL2A, RABL2B, RAD9A, RAI14, RASD1, RB1CC1, RBKS, RBM23, RBM3, RCAN3, RDH10, RDH11, REC8, RFX2, RFX3, RGS22, RHBDD2, RHOC, RHOV, RHPN1, RHPN2, RIBC1, RIBC2, RIIAD1, RIPOR2, RNASE1, ROPN1L, RP1, RPA3, RPGR, RPGRIP1L, RPL26L1, RPP38, RRAD, RRAGA, RSPH1, RSPH14, RSPH3, RSPH4A, RSPH9, RSRP1, RUSC1, RUVBL1, RUVBL2, S100A10, S100A14, S100A16, S100P, SAA1, SAA2, SAMHD1, SANBR, SARAF, SAXO2, SAXO4, SAXO6, SCAMP4, SCCPDH, SCGB1A1, SCGB2A1, SCGB3A1, SCNN1B, SCPEP1, SDC1, SECISBP2L, SEL1L3, SEMA3C, SERPINB1, SERPINB6, SESN1, SFN, SGK1, SGMS2, SHMT1, SHROOM3, SIGIRR, SLAIN2, SLC12A2, SLC15A2, SLC1A5, SLC20A2, SLC22A23, SLC22A4, SLC25A4, SLC27A2, SLC31A1, SLC35A2, SLC38A2, SLC44A2, SLC44A4, SLC7A2, SLFN13, SMAGP, SMCO4, SMIM19, SMIM31, SMIM5, SMPD2, SMYD2, SNTN, SNX14, SOAT1, SORBS2, SORL1, SPA17, SPACA9, SPAG1, SPAG16, SPAG17, SPAG6, SPAG7, SPAG8, SPART, SPATA17, SPATA18, SPATA33, SPATA4, SPATA6, SPATA6L, SPATS2L, SPEF1, SPEF2, SPG11, SPINT1, SPMIP6, SPPL2A, SPPL2B, SPTAN1, SPTBN1, SPTSSA, SQLE, SRD5A2, SS18, SSBP3, SSBP4, ST3GAL6, ST6GAL1, ST6GALNAC2, STAM2, STEAP2, STEAP3, STEAP4, STING1, STIP1, STK17B, STK33, STMND1, STOML3, STOX1, STPG1, STRBP, STX19, STX2, STX7, STYXL1, SUDS3, SUGT1, SULT2B1, SUN1, SURF2, SUSD4, SYAP1, SYNE1, SYNE2, SYS1, SYT8, SYTL1, SYTL3, TACC2, TAX1BP3, TBC1D8, TBCB, TCEA3, TCP1, TCTN1, TCTN2, TEAD1, TEKT1, TEKT2, TEKT4, TENT5C, TEX9, TGIF1, TGM2, TIMP1, TIPE1, TJP3, TM4SF1, TM9SF1, TMBIM6, TMC4, TMEM107, TMEM138, TMEM154, TMEM190, TMEM205, TMEM212, TMEM231, TMEM232, TMEM254, TMEM45A, TMEM45B, TMEM50B, TMEM59, TMEM67, TMEM68, TMF1, TNFRSF19, TNFSF10, TOGARAM1, TOGARAM2, TOMM34, TOX3, TP53BP1, TP73, TPD52, TPM4, TPPP3, TRIM29, TRIM56, TRIP13, TRIP6, TRMT1L, TRNAU1AP, TSGA10, TSNAXIP1, TSPAN1, TSPAN12, TSPAN19, TSPAN6, TSPAN8, TSTD1, TTC12, TTC16, TTC21A, TTC21B, TTC29, TTLL10, TTLL5, TTLL7, TTLL9, TUBA1A, TUBA4B, TUBGCP2, TUSC2, TUSC3, TXNRD1, TYMP, UBA1, UBAC1, UBB, UBE2H, UBXN10, UBXN11, UCP2, UGDH, ULK4, UNC119B, UNC93B1, USP10, USP11, USP2, USP8, VCF2, VCL, VDAC3, VEZF1, VMO1, VPS25, VPS35, VRK3, VSIG2, VSTM2L, VWA3A, VWA3B, WBP1, WDR13, WDR19, WDR35, WDR38, WDR49, WDR54, WDR73, WDR90, WDR93, WLS, WNK1, WNK2, WRAP53, XPNPEP3, XRN2, YWHAH, ZBBX, ZC2HC1A, ZDHHC1, ZFAND6, ZFHX2, ZG16B, ZKSCAN1, ZMYND10, ZMYND12, ZNF106, ZNF273, ZNF440, ZNF474, ZNF487, ZNF664, ZNF688, ZNHIT2, ZSCAN18
Column: Table3.XLSX-Epithelial_Control-Unnamed_0; Table3.XLSX-Epithelial_Control-geneID
Caption: Click here for additional data file

Paper: PMC10704369 (part 3 of 3)
